Gene lists read by software from the paper's tables and supplementary files (Rummagene). Names were converted to human gene symbols, whatever the organism studied; row order is not kept.

Genes (18): ASNS, ATF6, BAK1, BFAR, DNAJB11, EXOSC1, EXOSC6, EXOSC8, FKBP14, HSP90B1, HSPA5, PARN, PDIA6, SHC1, SRPRB, TATDN2, TPP1, YIF1A
Column: 13000_2023_Article_1338.nxml--Gene; 13000_2023_Article_1338.nxml--Gene_1
Caption: genes related to OS of HNSCC were obtained (P < 0.05, Fig. 3A; Table **4**)  The list of 19 genes related to OS of HNSCC in univariate Cox regression analysisHSPA5ASNSFKBP14BFAREXOSC6EXOSC1PARNBAK1TPP1SRPRBHSP90B1ATF6PDIA6EXOSC8DNAJB11SHC1TATDN2YIF1A

Genes (99): ACADVL, ADD1, AGR2, ARFGAP1, ASNS, ATF3, ATF4, ATF6, ATF6B, ATP6V0D1, BAK1, BAX, BCL2L11, BFAR, CALR, CCL2, CEBPB, CEBPG, COPS5, CTDSP2, CUL7, CXCL8, CXXC1, DAB2IP, DCP2, DCTN1, DDIT3, DDRGK1, DDX11, DIS3, DNAJB11, DNAJB9, DNAJC3, EDEM1, ERN1, ERN2, EXOSC1, EXOSC2, EXOSC3, EXOSC4, EXOSC5, EXOSC6, EXOSC7, EXOSC8, EXOSC9, EXTL1, EXTL2, EXTL3, FICD, FKBP14, GET3, GFPT1, GOSR2, GSK3A, HDGF, HERPUD1, HSP90B1, HSPA5, HYOU1, IGFBP1, KDELR3, KHSRP, KLHDC3, LMNA, MBTPS1, MBTPS2, MYDGF, NFYA, NFYB, NFYC, PARN, PARP16, PDIA5, PDIA6, PLA2G4B, PPP2R5B, PREB, PTPN1, SEC31A, SERP1, SHC1, SRPRA, SRPRB, SSR1, SULT1A3, SULT1A4, SYVN1, TATDN2, TLN1, TMEM33, TPP1, TSPYL2, UFL1, VAPB, WFS1, WIPI1, XBP1, YIF1A, ZBTB17
Column: 13000_2023_1338_MOESM2_ESM.xls-Table_S1-Supplemental_Table_S1_The_list_of_gene_sets
Caption: Supplementary Material 2

Genes (47): ADORA2A, BTLA, BTNL2, CD160, CD200, CD200R1, CD244, CD27, CD274, CD276, CD28, CD40, CD40LG, CD44, CD48, CD70, CD80, CD86, CTLA4, HAVCR2, HHLA2, ICOS, ICOSLG, IDO1, IDO2, KIR3DL1, LAG3, LAIR1, LGALS9, NRP1, PDCD1, PDCD1LG2, TIGIT, TMIGD2, TNFRSF14, TNFRSF18, TNFRSF25, TNFRSF4, TNFRSF8, TNFRSF9, TNFSF14, TNFSF15, TNFSF18, TNFSF4, TNFSF9, VSIR, VTCN1
Column: 13000_2023_1338_MOESM2_ESM.xls-Table_S1-Unnamed_2
Caption: Supplementary Material 2

Genes (97): ACADVL, ADD1, AGR2, ARFGAP1, ASNS, ATF3, ATF4, ATF6, ATF6B, ATP6V0D1, BAK1, BAX, BCL2L11, BFAR, CALR, CCL2, CEBPB, CEBPG, COPS5, CTDSP2, CUL7, CXCL8, CXXC1, DAB2IP, DCP2, DCTN1, DDIT3, DDRGK1, DDX11, DIS3, DNAJB11, DNAJB9, DNAJC3, EDEM1, ERN1, ERN2, EXOSC1, EXOSC2, EXOSC3, EXOSC4, EXOSC5, EXOSC6, EXOSC7, EXOSC8, EXOSC9, EXTL1, EXTL2, EXTL3, FICD, FKBP14, GFPT1, GOSR2, GSK3A, HDGF, HERPUD1, HSP90B1, HSPA5, HYOU1, IGFBP1, KDELR3, KHSRP, KLHDC3, LMNA, MBTPS1, MBTPS2, MYDGF, NFYA, NFYB, NFYC, PARN, PARP16, PDIA5, PDIA6, PLA2G4B, PPP2R5B, PREB, PTPN1, SEC31A, SERP1, SHC1, SRPRA, SRPRB, SSR1, SULT1A3, SULT1A4, SYVN1, TATDN2, TLN1, TMEM33, TPP1, TSPYL2, UFL1, VAPB, WFS1, WIPI1, YIF1A, ZBTB17
Column: 13000_2023_1338_MOESM2_ESM.xls-Table_S2-Supplemental_Table_S2_The_difference_of_the_expression_levels_of_98_ERS-related_genes_between_normal_and_tumor_samples; 13000_2023_1338_MOESM2_ESM.xls-Table_S3-Supplemental_Table_S3_The_list_of_19_genes_related_to_OS_of_HNSCC_in_univariate_Cox_regression_analysis
Caption: Supplementary Material 2

Paper: PMC10122290
